Gene lists read by software from the paper's tables and supplementary files (Rummagene). Names were converted to human gene symbols, whatever the organism studied; row order is not kept.

Genes (5): MYH10, ACTG2, FLNA, ACTB, MYH9
Column: 12943_2024_Article_2016.nxml-Table_5-Gene

Paper: PMC11157765
